Source: Rummagene, which extracts columns of genes from supplementary tables. Genes are given as human symbols even where the study used another organism, and not in the table's order.

Genes (12): IL1RN JAK2 JUP MAP3K14 MEFV MTHFR NCSTN NLRP3 NOD2 POFUT1 PSENEN PSTPIP1
Column: JDE-51-.nxml-TABLE_1-Disease

Paper: PMC11484153
